Paper: PMC9537444
Gene lists read by software from the paper's tables and supplementary files (Rummagene). Names were converted to human gene symbols, whatever the organism studied; row order is not kept.

Column: Table_2.docx-0-Label
Caption: Click here for additional data file
Genes (52): NFYA SRF FOXL1 IFIT3 MEF2A GATA2 FOXD1 IFIH1 CEBPB POU2F2 PRDM1 BRCA1 TP53 JUN STAT3 HINFP RSAD2 FOS NFKB1 ELK1 TEAD1 YY1 USF2 CREB1 OAS1 FOXF2 REL FOXO3 IFIT1 SAMD9L PPARG RELA CMPK2 RUNX2 NR2F1 NKX3-1 NR3C1 STAT1 TP63 IFI35 JUND NFIC OAS3 OAS2 IFIT2 IFI27 IFNL1 IFI6 MX1 TFAP2C SREBF1 FOXC1

Column: Table_1.docx-0-Symbol
Caption: asthma and COVID-19 datasets ( Figure 2C ). All 157 DEGs are listed in **Table S1**  Click here for additional data file
Genes (119): SLC1A3 ANKRD34B FBN2 CYP1B1 CRYM TNFSF14 CMPK2 C2 IFIT3 CACNA1A STEAP4 RNASE2 CBS TNFRSF21 OAS2 CCRL2 HRH4 TOR4A FOLR3 SAMD9L DRAM1 MSRB1 NFE2 B3GNT8 FGD4 ASIP SRPX FAM20C FCRL5 ZNF229 SCT SMIM10 CLEC12A SERINC2 GDF10 FCGR1A ERLIN1 DEFB1 ANKRD22 DHRS9 SPTLC2 WNT7A IFI6 TRPM6 UGT2B11 SIGLEC9 OR52K2 ESRP1 CARD6 KCNK7 SERPING1 BATF2 SLC22A4 TBC1D2 TLR4 SLC7A5 PRB3 SPDEF TRIB1 SEC14L2 SLC8A1 CD163 S100A8 CD24 TCN2 EMX1 ACSL1 HGF SPTSSB SLC16A8 GRTP1 SORT1 AGAP1 CTSL FFAR2 HIGD1C STBD1 FZD5 ALPK1 SLC7A11 SLC16A3 IFNL1 SLC22A15 ALPL KREMEN1 CCR3 COL6A2 CEBPE CXCL3 KLHL30 CDKN2B MANSC1 HSPA1A CD200 GLT1D1 ZNF860 SIGLEC1 SLC16A14 CYP2F1 DYSF CASP5 CITED1 C3AR1 MS4A4A COL5A3 AQP9 ZNF541 HBE1 GADD45G CRISP2 DUSP2 OAS1 SIRPA TMEM132C CREB5 TLR5 DDIAS CDC42EP3 PPP1R3B
